Paper: PMC6549146
Source: Rummagene, which extracts columns of genes from supplementary tables. Genes are given as human symbols even where the study used another organism, and not in the table's order.

Column: 41467_2019_10378_MOESM8_ESM.xlsx-supplementary_data5-Cis-Gene_s_with_expression_changes
Caption: progression model were more likely to be on kidney specific enhancer regions OR = 2.**5**  Supplementary Data 5
Genes (5): COL3A1, EGF, CYTIP, CYP4A11, HCLS1

Column: 41467_2019_10378_MOESM6_ESM.xlsx-supplementary_data3-Refgene_Name
Caption: and improved model fit as measured by model AIC (AIC < 206) (Supplementary Data **3**)  Supplementary Data 3
Genes (188): DCUN1D2, TRIT1, PTPN7, ACTG1, HS3ST1, PSORS1C1, KCNN3, FOXK1, NOD2, ARIH1, NPNT, FER, EHD1, GULP1, MEGF6, STAB1, SLC6A3, MGMT, SEMA4B, STAT5A, TMEM248, GPR132, PLD4, CNOT2, TMEM263, LCP1, PARD3, USP7, S100A5, TNFRSF21, AACS, PGD, COX5B, ABHD17C, RRM2B, XRCC1, KCNE2, RSPO3, PEBP4, NPY5R, E4F1, LPIN1, TYK2, CHST12, SPTBN1, FSTL4, DBT, SLC15A4, WWOX, C4BPA, VAV3, GAS7, SNCAIP, RAMP1, MACROD1, RNF130, TRPM5, RASA3, RBX1, LARP4B, FLOT1, RADIL, RNF144B, SLC35F3, RNF43, C6orf89, POPDC3, TRAPPC12, GNB4, HBQ1, HSPB7, TEX2, CAPN12, CYTIP, IFI44L, CRTAM, POLDIP2, DTX1, EPOR, KRT4, SIK3, HNRNPH1, SMCO4, RPL39L, POR, HDGFL1, CNPY3, PRRC2A, DHX15, HLA-DMB, SYT9, JARID2, TOP3B, SEC24A, MEDAG, SNX29, HIP1, CAPN13, CD2, AIFM2, CAPZB, SPTLC2, DOK4, RNF4, TLN1, HLA-DOA, CASP4, PLA2G4E, CCDC9B, TCERG1L, ARHGAP22, BAIAP2L1, DEFB129, EHBP1L1, LATS2, CLDN16, ZNF721, TEC, TBCD, SH3PXD2B, MRPS16, CLEC3B, GTF2E2, EEA1, RIC8B, DOCK6, PLCXD3, STARD13, SRGAP1, SEMA5A, TOGARAM1, XYLT1, HOXB2, TUBGCP2, EXOC2, KIF21B, SLC6A1, ROPN1B, TACC3, BMPER, OCA2, AMOTL2, ADARB2, LOXL2, EIF2B2, TNFRSF9, SYMPK, XKR6, TEAD1, CPAMD8, EGF, NET1, SLC12A7, FBRSL1, SACS, TOMM20L, LAMP1, PBX1, PDGFC, TNXB, TTLL3, ABTB2, UNKL, TRIM29, EPS15L1, SPOCK1, TAC3, EEF1AKMT2, GOLPH3, TXNDC11, RUNX3, ARHGAP23, H1-8, DIP2C, EEF1A2, GPC5, SHANK2, GPR83, AP2A2, PLEKHF2, TRIP11, CHP2, PROZ, NXN, NR0B2, ACSF2, EBF3, KLF15

Column: 41467_2019_10378_MOESM9_ESM.xlsx-supplementary_data6-Symbol
Caption: by Chen et al. that reported changes in the methylome of blood samples of **6**  Supplementary Data 6
Genes (212): CLCN1, IRGQ, ZFP64, SNCA, SLAIN1, FGF14, NT5C1B, ASIC3, GAA, USF3, SMYD3, CDX1, ABR, GNG2, NEDD4L, BRAF, OR13A1, RPS6KA2, CPS1, MAPK1IP1L, SCUBE1, MASP1, WDR27, SLC4A11, SLCO6A1, RALB, CGREF1, NUP85, AKAP10, KCNA7, FOXK1, ATG4B, NKD2, RPS27, PHF3, CHST8, SLC12A7, SEPHS1, KNDC1, HDAC4, SNTG1, THRA, NR5A2, PRKCZ, DTNB, C6orf163, EEFSEC, PRKG1, SHANK2, PNPLA2, LRCH3, TJP2, DCP1A, SLC27A1, RPTOR, EFCAB14, CBFA2T3, GABRP, ZNF311, KANK2, NFIB, SEC14L3, GRM8, ZFHX3, XKR4, GRIN1, GPR142, SDK1, CLCN7, RRM2, LMF1, ST14, ADCY4, VGLL4, IGSF9B, NUBPL, CHRNB3, TCEA2, OR2G3, RCVRN, MAD1L1, DIPK1C, SLC44A4, NELFA, ENAM, BRF1, PTPRN2, ARID1B, CIMAP1D, SLC1A1, MANBA, TOLLIP, LDLRAP1, KDM6B, MUC4, PTPRS, EXOC8, PRKAG2, PACRG, D2HGDH, MAP7, NTN1, CLASP1, ARHGEF18, PITPNM2, NDUFS6, ZNF48, PRPH2, MTSS2, IL1RAP, ABCA3, TCAIM, TRAPPC9, GRIN2D, DNAH12, CCNDBP1, DGKD, BAHCC1, IPO9, EGFL8, EXOC2, SLC26A7, RAB11FIP3, LDB3, RGS5, HS3ST3A1, CLYBL, DOC2A, ALLC, SRM, ZNF787, SCD5, A2M, NOD2, TBCD, NOTCH1, INPP5A, MYT1L, FOXI2, JSRP1, PHACTR1, SSRP1, EDN3, FCGR2A, TENT4A, LHFPL2, PTDSS2, PRRC2B, MYH6, SLC25A10, TAFA5, STIMATE, MYOM1, CWF19L2, IL17RD, RASA3, FAM193A, NAT16, TMEM184A, ANO1, TERT, GFOD1, SRPK2, JAZF1, KDM4B, ARHGAP10, AADACL2, SMOC2, PRDM16, GALNT9, NCK1, XKR6, NADK, PLEKHM2, ZNF490, GALNT2, GCSAML, SORBS1, CCM2, PROC, ZNF530, MTHFD2L, GUCY1B1, RTN4RL2, PTP4A2, PTPRZ1, ACP7, SNTG2, CYBA, NCOR2, CES1, CACNA1H, RBM14, MAMSTR, GFRA3, EXD3, POFUT2, PFKFB3, FAM184A, NUDT1, NCBP2, HIVEP3, WIPI2, PRSS35, PPM1F, NF1, NPAS2, EPHA6, GRM2, GABBR1, FCHSD2, BTBD9

Column: 41467_2019_10378_MOESM7_ESM.xlsx-supplementary_data4-Refgene_Name
Caption: CpG probe methylation level to the base CKD progression model. The methylation level of **4**  Supplementary Data 4
Genes (24): EEF1AKMT2, COX5B, RNF43, SLC15A4, KCNE2, CAPZB, GAS7, TRIT1, HIP1, ARIH1, EGF, XYLT1, BMPER, HOXB2, SPTLC2, AACS, TRAPPC12, KLF15, PRRC2A, GOLPH3, SLC6A3, ABTB2, SEMA4B, MEGF6

Column: 41467_2019_10378_MOESM5_ESM.xlsx-supplementary_data2-Cis-Gene_s_with_Expression_Changes
Caption: of beta > 0.5075. The analysis identified 1791 significant methylation-expression correlation pairs (Supplementary Data **2**)  Supplementary Data 2
Genes (468): HPD, SLC4A1, SUOX, BIN2, STX4, GAPDH, ACSF2, PCYT2, RGS10, HBQ1, HAGH, CTSG, HTR2B, CYP19A1, CXCL1, KLK7, PLXDC1, POLDIP2, COL3A1, AIM2, IFI16, SPAG9, ANO1, RGS2, FAP, BASP1, MRFAP1L1, RNF186, BCL2A1, APOBEC3G, ZFP36L1, CP, EPCAM, ITCH, EVI2A, PHYH, UPB1, DGKA, MS4A6A, SLC22A11, ETFDH, SLC25A10, MSRA, NECAB2, SUCLG1, GSTM4, CRABP1, MAPRE3, MAPT, ITGAM, EHHADH, HOPX, FYB1, ST3GAL5, TNC, RASSF2, ADH1B, CXCL6, BPHL, CD28, HYAL1, GSTT1, WASHC2C, RHCG, LHB, MAP4K1, CHST15, RPL27, PROZ, LYZ, HLA-DPB1, HLA-DRA, MFSD12, FHL2, ABCC2, MYOF, P2RX5, KHK, LYN, PNMT, UBA7, NIPSNAP1, EDNRA, GGT1, SLC22A6, AHR, CD3D, GPR183, LRRFIP1, COMMD9, EVI2B, NPHS2, GALNT3, ALDH4A1, USP2, KLRB1, CYP27B1, SFRP4, MYL7, CTSS, ZFHX2, SLC7A7, FAM110B, PRKCB, SLC13A2, ACTG2, KRT23, LY75, BIN1, KCNK10, MS4A1, TPSAB1, NDUFC1, PKLR, SRGN, PLCB4, LCP2, FN3K, ARID3A, COL1A1, CYP2B6, LTB, ACOT13, SELL, RNASE6, ACSL1, SLIT2, IL16, RASA2, DKK3, GSTA1, MX2, S100A9, LCP1, LDHC, MARCKS, STK17B, LST1, CSTA, ALDH8A1, RAB11FIP5, SF3B2, ZGPAT, CD69, HLA-DOB, SLC2A5, BTBD2, LY6G6C, ERMP1, NGB, LSP1, LTF, GZMA, IKZF3, NR1D1, ATP6V1B1, SERPINF2, HPN, RBM5, AKAP5, MAP3K8, CLEC2D, P4HA2, MS4A4A, C1S, CCL5, CNPY2, FCER1G, IL2RB, HCLS1, LHX1, GPD1, SLC22A4, MPV17, PTPN18, NCKAP1L, RRP12, PLA2G4A, NDUFS6, CCL2, MACROD1, CUL5, LY86, CCR2, PROM1, ACTG1, MUC2, LY96, LAT, NHLH2, RAB17, ZER1, CTRB1, PXMP2, IL7R, HPGDS, POLA2, CSNK1D, ARHGAP15, AMH, PDK2, TMEM45A, PRKCZ, GLYR1, ABHD14A, COL14A1, P2RY14, PLG, MFAP4, IFITM1, ASB13, BET1L, PRRX1, ADRB2, CD52, CH25H, NNMT, TRIM22, SLC37A4, SEPTIN8, PRELP, TRAF5, GMEB2, WSB1, FSCN2, DAO, PRSS22, CD209, NELL1, CHI3L1, GASK1B, GPR171, NPR3, SLC22A7, KCNAB2, LAMP3, PLEK, CD1E, CD53, SPAG5, MDH2, S100A6, TNFRSF1B, SLC26A1, HCK, SLC34A1, FGF1, FKBP11, SEC16A, IRF8, CCDC85B, ECHS1, CORO1A, RIN1, PDZK1, MRPL58, CCL21, MRPL42, FABP1, SIX5, RGS1, CNN2, USH1C, HLA-DMB, GPR157, CCL17, HAO2, PCK1, VAV1, SELENBP1, CKLF, HSPA12A, SLC3A2, CD1C, ACAA1, STARD3, ACAD8, A2M, VCAN, FLI1, AGR2, TSPAN13, CST7, C11orf21, DPEP1, CRTAM, FABP5, CDK5RAP3, HOXC10, CASP1, ALOX5, ATP6V1B2, BTG3, CCND2, GSTM5, ATP6V0E2, SPATA20, ABCC9, TNFAIP3, MNDA, KBTBD11, CD44, SLC7A8, COL1A2, CX3CR1, SFXN1, ACSL5, LGMN, DPF1, CYP4F2, NAP1L1, ANKRD36, PRODH2, SPTBN2, SERPINA4, PPID, PAIP2B, MMP7, BAG6, C1R, ADGRE2, GPX3, SLAMF7, IGLL5, NDUFAB1, IDH2, ITK, FCGR2B, PDZD2, PLD2, ARHGAP25, S100A4, H3C7, MARCKSL1, GZMK, B2M, RFTN1, IL10RA, TPSB2, PYCARD, TBC1D13, NCOR2, MTSS2, PLAC8, POU2AF1, ARHGDIB, CLEC2B, CLCN6, CYFIP2, QPCT, CSF2RB, PTPN6, GRM6, RUBCNL, PRDM1, TNP2, TAF13, ACHE, ETFB, KIF26B, AFM, KLK1, CD3G, SLC12A3, LTBP3, ANGPTL3, OLIG2, DICER1, SLC22A8, NCF2, CFD, LUC7L2, SACK1E, CDHR2, SKIC2, SAMHD1, SP110, IGFALS, CLDN10, CPA3, RALYL, FCMR, MOXD1, SNCB, CAMK2N1, LRFN4, STC2, MATN2, C7, MYBPC2, UCP3, ABHD6, HOMER3, SLC26A6, RAC2, BTN3A3, SLC25A4, NKG7, BCL11B, RHOH, PGM1, MFNG, PADI2, TBX3, RPGRIP1, FILIP1L, FCER1A, COL8A1, NCAPH, GLUD1, ROGDI, TLN1, LHFPL6, BHMT2, CD48, FTCD, LAPTM5, CYP1A1, GRK6, GIMAP4, TTLL3, TEX2, NPLOC4, DCXR, C3, FUT5, TNNT2, CRYM, EGF, PTPRC, NSD2, PEX10, CCR7, PLSCR1, PDLIM1, PIK3CG, COX6A1, AZGP1, ANTXR1, CD37, IKZF1, CYP4A22, ABCA8, CELF2, FMO3, FXYD5, CYTIP, RAB11FIP3, CACNA1I, CXCL13, CYP4A11, CCL19, PDIA2, HLA-E, SPINK4, GCDH, APBB1, MAT2A, CPN2, HLA-DQB1, ACOT7, QSER1, LRRC47, CXCR4, RIDA, SGK2, WFDC2, GMFG

Column: 41467_2019_10378_MOESM4_ESM.xlsx-supplementary_data1-Refgene_Name
Caption: replicated in an independent cohort using strict statistical correction for multiple comparisons (Supplementary Data **1**)  Supplementary Data 1
Genes (43): MTA2, MPC2, STXBP6, GABRR2, STAT5A, CCND2, TRAF2, TWF2, EML2, MACF1, TRPS1, ARPC1B, PLEKHH3, SLC7A1, TGOLN2, FBXL17, EFR3A, CNTN3, TBC1D14, VCAN, CLEC4M, RPE65, CACNA1C, PPP1R18, SETD2, SPAG17, TFR2, TUBB, CUEDC1, NCKAP5, TMEM9, CAMTA1, THBS2, MPRIP, PRRT3, PRSS50, GALK1, LRRC8D, ZFAT, RYBP, SDE2, GRAMD4, TRIM29
